Paper: PMC4841962 (part 2 of 3)
Source: Rummagene, which extracts columns of genes from supplementary tables. Genes are given as human symbols even where the study used another organism, and not in the table's order.

Column: 12887_2016_586_MOESM1_ESM.xlsx-Sheet1-Unnamed_5
Genes (888): A1CF, ABCC9, ABCD2, ABHD1, ABHD5, ABI3BP, ABL1, ACAP2, ACTBL2, ACTC1, ACTR1A, ACTR3C, ACVR1, ADAM12, ADAM19, ADAM22, ADAMTS3, ADAMTS6, ADAMTS9, ADGRL3, ADO, ADRA1D, ADRA2A, ADRA2B, AFAP1L2, AFF4, AGO3, AIDA, AKAIN1, AKAP1, AKIRIN1, ALG1, ALG6, AMOTL1, AMOTL2, ANKHD1, ANKRA2, ANKRD13A, ANKRD17, ANO4, AP3S1, APBA1, ARAF, ARF4, ARFGEF3, ARHGAP26, ARHGAP32, ARHGEF6, ARID1A, ARID4A, ARID4B, ARID5B, ARK2C, ARL13B, ARL15, ARL4A, ARPC5, ASB3, ATAD2B, ATG12, ATG2B, ATG5, ATOSA, ATP2A2, ATP2B1, ATP2B2, ATP6V1B2, AVL9, B3GNT5, B4GALT6, BAHD1, BAZ2B, BCL2L15, BCL9, BCOR, BDP1, BECN1, BICD1, BNC1, BNIP3L, BRAP, BRWD1, BRWD3, BTBD1, BTBD7, C6orf141, C9orf72, CA1, CA13, CACHD1, CACNB2, CADPS, CALCR, CALU, CAMK2D, CAMK4, CAMKK2, CAMTA1, CAPN5, CAPZA1, CARF, CARS1, CBFB, CBLB, CBX2, CBX3, CCDC117, CCDC12, CCDC178, CCDC34, CCDC43, CCDC6, CCDC97, CCNA1, CCND1, CCNE2, CCNK, CCNT2, CCNY, CD2AP, CDC37L1, CDC73, CDCA7, CDK12, CDK19, CELF3, CELSR3, CEP15, CEP41, CEP76, CERT1, CFL2, CHD1, CHD7, CHIC1, CHKA, CHL1, CHMP2B, CHST1, CHST2, CILK1, CLDND1, CLOCK, CMTM4, CNOT6, CNOT9, COL13A1, COL8A1, COL9A3, CPNE8, CPSF6, CRACD, CRACDL, CREB1, CRKL, CSAD, CSMD3, CSNK1A1, CSNK1G1, CTDSPL2, CTHRC1, CTNND2, CUL2, CUL4B, CYP24A1, CYP3A5, CYRIA, DACT1, DAG1, DBF4, DCBLD1, DCTN4, DDAH1, DDHD2, DDIT4, DENND11, DENND1B, DESI2, DGKD, DGKH, DGKZ, DIP2B, DIPK1A, DIPK2A, DLGAP2, DLGAP4, DLL4, DNAJC13, DNMT3A, DOCK5, DOCK7, DOK5, DOLPP1, DPY19L1, DPY19L3, DPYSL2, DSG2, DSP, DSTYK, DTWD1, EAF1, EBF2, ECT2L, EDEM3, EDNRA, EEA1, EFNA3, EIF1AY, EIF5A2, ELAVL4, ELL2, ELMOD2, ELOVL5, ELOVL7, EMB, EML1, EML4, ENOX2, ENPP4, EPB41, EPC1, EPC2, EPDR1, ERCC4, ERCC6, ERG, ERLIN1, ERMN, ERRFI1, ESCO1, ESPN, EXOC6, EXTL2, FAHD1, FAM131B, FAM13A, FAM163A, FAM43A, FAM91A1, FAP, FBXL17, FBXO32, FBXO34, FBXO45, FGD5, FGD6, FKBP3, FLVCR1, FLVCR2, FNDC3A, FNIP2, FOSL2, FOXD1, FOXG1, FRK, FRMD6, FRMPD1, FRZB, FST, FXR1, FYCO1, FZD3, GABRB1, GALNT1, GALNT13, GALNT2, GALNT3, GALNT7, GALR1, GAN, GAREM1, GAS2L3, GATM, GCLC, GCSAM, GDA, GFPT2, GIGYF2, GJA1, GLCCI1, GLCE, GLDC, GLI2, GMEB2, GMNC, GNAI2, GNGT1, GNPDA1, GOLGA1, GOLGA4, GPCPD1, GPR161, GPRIN3, GRAMD2A, GRHL1, GRIA2, GRIN2A, GRM3, GRM5, GSKIP, GTF2A1, GTF2H1, GZF1, H6PD, HACE1, HCFC2, HDAC9, HELZ, HERC2, HIC2, HIVEP1, HLF, HLX, HNRNPA3, HNRNPC, HNRNPUL2, HOXA1, HTR4, HYCC2, IDE, IER2, IFFO2, IFNAR2, IFNLR1, IKBIP, IL1A, IL1RAPL2, IL36RN, INSIG2, INSYN2A, IP6K3, IRF4, IRS1, ITGA6, ITGB3, JAG2, JAK1, JARID2, JDP2, JOSD1, JPH4, KBTBD3, KCNA4, KCNC2, KCNJ12, KCNMB2, KCTD16, KCTD2, KCTD3, KCTD8, KCTD9, KDM3A, KIF11, KIF16B, KLF1, KLF12, KLF9, KLHL2, KLHL28, KMT2A, KMT2C, KPNA3, KPNA6, KRTAP1-5, KSR1, KXD1, LARGE1, LCLAT1, LCOR, LCORL, LGI1, LHFPL2, LHFPL3, LHX1, LHX8, LHX9, LIFR, LIMCH1, LIMS1, LIN28A, LIN28B, LIN7C, LIPI, LMBR1, LMBR1L, LMLN, LNPK, LOX, LPCAT2, LPGAT1, LPP, LRCH2, LRFN2, LRP6, LRRC17, LRRC4, LRRC8C, LRRC8D, LRRK2, LRRTM2, LYN, LYPLAL1, LYRM7, LYST, MACROH2A1, MAGI2, MAML1, MAN1B1, MAP3K12, MAP3K13, MAP3K5, MAPK8, MARK1, MAST3, MAST4, MATR3, MBNL2, MBNL3, MBOAT1, MBTPS2, MCC, MCF2L, MDM4, ME1, MECP2, MED12L, MED28, MEIOB, MEIS2, MESD, MEX3B, MFAP3, MFAP3L, MFSD6, MIA3, MIB1, MICAL1, MIER3, MKRN3, MMD, MRI1, MSI2, MTA1, MTDH, MUSK, MYBL2, MYO1H, MYO5A, MZT1, NAA25, NAA35, NAALADL2, NACC2, NADK, NAGPA, NAP1L1, NAP1L2, NAPG, NCAM1, NDEL1, NDUFC2, NECAB1, NECAP1, NEDD4, NEDD4L, NEFL, NEFM, NEURL1B, NEUROD6, NF1, NFAT5, NFATC2, NFATC3, NFIB, NFYB, NHLH2, NHS, NHSL3, NKX2-2, NLGN1, NPAS3, NR5A2, NRG3, NRIP1, NSG1, NT5DC3, NT5E, NTF4, NUFIP2, NUP93, NUS1, OCRL, OGA, OMG, OR11A1, OSTM1, OTUD4, OTUD6B, OXR1, P4HA2, PABPC1L2A, PABPC1L2B, PAFAH1B2, PAK5, PALM2AKAP2, PAPOLA, PAPOLB, PAPOLG, PAWR, PAXBP1, PCDH1, PCDH17, PCDH19, PCDH9, PCDHGC3, PCGF5, PCMTD2, PDE4D, PDE5A, PDE7A, PDS5B, PDSS1, PER2, PEX5L, PFN2, PGCKA1, PGM1, PGM2, PGM2L1, PGM3, PGP, PHACTR2, PHF2, PHIP, PHTF2, PICALM, PIGA, PIK3CD, PIP4K2A, PIP4K2B, PIP5K1B, PITPNC1, PITPNM2, PITPNM3, PLA2G12A, PLAGL2, PLEKHM3, PLEKHO2, PLIN3, PLP1, PLPP6, PLPPR4, PLXNA2, PLXNC1, PNISR, PNKD, PNN, PNPLA1, POLR3E, PON2, POU4F2, PPARGC1A, PPARGC1B, PPFIA2, PPID, PPIL4, PPIP5K2, PPP1R12A, PPP1R14C, PPP1R1C, PPP1R2, PPP1R9A, PPP3R1, PPP4R4, PPTC7, PRDM1, PRDM13, PREP, PRICKLE1, PRKAA2, PRLR, PROSER1, PRUNE2, PSMD7, PTGFRN, PTP4A1, PTPN13, PTPRK, RAB11A, RAB22A, RAB23, RAB2B, RAB32, RAB38, RAB4B, RAB8A, RABGAP1L, RAD23B, RAI14, RANBP2, RAP1B, RAP2C, RAPGEF2, RAPGEF4, RAPH1, RARG, RASA1, RASA2, RASD1, RASGEF1B, RBM12, RECK, REEP1, REEP3, REV1, RFX6, RFX7, RGL1, RGS8, RHD, RIMBP2, RMND5A, RNF144B, RNF157, RNF169, RNF44, ROR1, RORA, RPGRIP1L, RPIA, RPRD1A, RPS6KA2, RRAD, RRN3, RRP1B, RSBN1, RTKN2, RUNDC3B, RUNX1, RUNX2, RWDD4, SACK1F, SALL4, SAMD4A, SAMD8, SAMHD1, SCAMP1, SCARA5, SCEL, SCML1, SCN1A, SCN2A, SCN3A, SCN8A, SCN9A, SCYL3, SDAD1, SEC22C, SEC23A, SEC24A, SEC62, SEMA3A, SEMA6B, SEMA6D, SEPTIN6, SEPTIN7, SEPTIN8, SETD5, SETD7, SFMBT1, SGCB, SGMS2, SH2B3, SH3PXD2A, SH3RF1, SHISA3, SHOC2, SIGLEC8, SIKE1, SIM1, SIX1, SIX4, SKP2, SLC12A6, SLC16A14, SLC1A2, SLC25A34, SLC25A36, SLC35A3, SLC35B4, SLC35C1, SLC35D3, SLC35F1, SLC36A4, SLC38A2, SLC38A7, SLC3A1, SLC4A7, SLC5A3, SLC6A9, SLC7A5, SLC9A8, SLCO6A1, SMAP1, SMDT1, SMIM11, SMIM14, SNX1, SNX16, SNX18, SNX3, SNX33, SOCS1, SOCS3, SORCS3, SOX9, SP4, SPAST, SPEN, SPHKAP, SPOCK3, SPTSSB, SRSF7, SSH2, SSX2IP, STAC, STAG1, STAG2, STC1, STIM2, STK17B, STK35, STK39, STOML1, STOX2, STRIP1, STX12, STX16, STX17, STX2, STXBP5, SUCLG2, SUPT3H, SYNGR3, SYPL1, TAB3, TACC1, TAF4B, TAOK1, TASP1, TBC1D15, TBC1D2B, TCF7, TDG, TDRP, TECRL, TENM1, TENM3, TENT2, TENT5A, TENT5C, TEPSIN, TET1, TFDP1, THAP12, TIA1, TLCD4, TLL1, TLL2, TM4SF1, TMCC1, TMED1, TMEM121, TMEM181, TMEM185B, TMEM229A, TMEM263, TMEM35A, TMEM47, TMEM87B, TMOD2, TNKS, TNRC6A, TOX, TP53INP1, TRDN, TRIM13, TRIO, TRMT1L, TRMT5, TRMT9B, TRPC5OS, TRPM7, TRPS1, TSEN15, TSPAN7, TSPYL5, TTLL2, TTLL7, TTN, TUBGCP4, TULP4, TUT7, TVP23B, TWF1, TXNDC5, UBAC1, UBE2D3, UBE2F, UBE2I, UBE2J1, UBE2V2, UBE3C, UBN1, UBN2, UCP3, UFM1, UGT2A3, UGT8, UNC5C, UNC5D, UQCRB, USO1, USP2, USP37, USP44, USP45, USP47, USP48, VAT1, VAT1L, VKORC1L1, VPS26B, VPS33A, WASHC2A, WBP1L, WDR26, WDR44, WDR64, WDR7, WDR82, WIPF1, WNK3, WWP1, WWTR1, XPO1, XPR1, YIPF6, YOD1, YPEL2, YPEL5, YTHDC1, YTHDF3, YWHAZ, YY2, ZBTB11, ZBTB18, ZBTB39, ZBTB41, ZBTB44, ZBTB6, ZBTB7A, ZCCHC2, ZCCHC24, ZDBF2, ZDHHC17, ZDHHC2, ZFAND1, ZFAND5, ZFC3H1, ZFP36L2, ZFP91, ZFY, ZMYND8, ZNF148, ZNF382, ZNF518A, ZNF521, ZNF569, ZNF644, ZNF746, ZNF761, ZNF765, ZNRF1, ZPBP2, ZSWIM5, ZXDA, ZYG11B

Column: 12887_2016_586_MOESM1_ESM.xlsx-Sheet1-Unnamed_6
Genes (294): ABLIM1, ADAMTS2, ADGRG2, ADGRL1, ADM2, AFF4, AGTR2, AHNAK, AMIGO1, AMPH, AMZ1, APEX2, ARFIP2, ARHGAP42, ARIH1, ARL17A, AS3MT, ASCC3, ASPA, ASXL2, ATAD2B, ATCAY, ATP6V1A, ATRNL1, ATXN1L, B3GALT5, B3GNT3, BACE1, BAZ1B, BBS1, BBX, BCAM, BCL2L13, BIVM, BRAF, CAPN6, CASP2, CBFB, CCDC6, CCDC71L, CD2BP2, CDKN1A, CEACAM7, CENPF, CEP162, CHD7, CHRNB2, CNEP1R1, CNMD, CORO1C, CPXM2, CREG2, CRIM1, CROT, CSKMT, CTNNA3, CTNNBIP1, CUL4B, CYTH2, DAP, DCAF1, DCC, DCX, DENND11, DPF1, DUOX2, DYRK1A, E2F6, EFR3B, EIF4E3, EN2, ENTPD7, EOMES, EPHA5, EPHB1, EPN2, ETF1, EZH1, F2RL2, FAIM2, FAM135B, FAM169A, FAM217B, FBXO4, FEM1C, FGB, FGF23, FKTN, FOXJ3, FOXN3, FOXO1, FRAS1, FREM1, FRMD4B, FSHB, FSTL4, G3BP1, GIT2, GNG2, GON4L, GPBAR1, GPM6A, GRIA4, GRIK3, GSK3B, GSTT2, GSTT2B, HCAR1, HIP1, HNRNPK, HOXA1, HOXD8, HS6ST1, HYCC1, IKBKB, IKZF4, IL17RD, IMPDH1, IQSEC2, ITGA1, JPH1, KAT6A, KIAA1549L, KIRREL1, KRT8, KRT82, LDLRAD3, LMBR1, LNPK, LSMEM1, LYPD3, MAD2L1, MAN2A1, MAP1B, MAP3K13, MAP3K20, MAP3K3, MAP3K9, MASP1, MBTPS2, MDGA1, MEF2D, MEOX2, MID2, MIEN1, MORF4L2, MRM2, MSL2, MTF1, MTSS1, N4BP1, NAV1, NAXD, NCAN, NFAM1, NFE2L2, NKX2-3, NPY2R, NR4A3, NRAS, NSD3, NSG1, NT5C3A, OCRL, ODR4, OSBP2, OTOF, OTUD4, OTULIN, P4HA1, PAFAH1B2, PAFAH2, PAG1, PAK2, PAPPA, PATE4, PHF21A, PITPNM3, PKNOX2, PLEKHA2, PLEKHB1, PLPPR5, PPP6C, PRCC, PSMF1, PTGS2, PTPN21, PXK, RAB27B, RABIF, RANBP2, RAP1B, RASD2, RASSF2, RBBP5, RBFA, RCE1, RGL1, RHBDD1, RHO, RNF186, RORA, RPTN, SACM1L, SAMD8, SARM1, SCAF4, SCMH1, SCN4B, SCUBE1, SEH1L, SETDB1, SFXN2, SH3PXD2B, SHISA2, SKA1, SKAP2, SLC13A5, SLC16A7, SLC22A3, SLC31A2, SLC35B1, SLC35E1, SLC37A4, SLC6A1, SLC6A2, SLC7A11, SLCO3A1, SLITRK1, SMIM19, SNAP23, SNAP25, SPATS1, SPEF2, SPRY3, SSH2, SSRP1, STARD8, STARD9, STK24, STUM, SUFU, SYCE2, TECTA, TEF, TEX261, TGM2, TM4SF18, TMA16, TMEM127, TMEM164, TMEM167A, TMEM184B, TMEM26, TNFSF12, TNS3, TOR1A, TPMT, TRAPPC3L, TRIM14, TRIM23, TRIM66, TRPC4AP, TSPAN11, TSPAN5, TTC17, TXNL1, UBE2R2, UBTD2, UGT3A2, UNK, UPB1, URGCP, VAMP2, VASH1, VAT1L, VAV2, VEZT, VXN, WIPF2, WNK3, WNT5B, WSB2, YES1, YPEL3, ZBTB43, ZKSCAN8, ZNF22, ZNF322, ZNF391, ZNF436, ZNF512, ZNF569, ZSCAN29

Column: 12887_2016_586_MOESM1_ESM.xlsx-Sheet1-Unnamed_7
Genes (56): ADAM9, AMMECR1, AMMECR1L, ASTE1, B4GALT6, BDNF, CASK, CBFA2T3, CBLN4, CCND2, CCPG1, CDK6, CEBPB, DBT, DCTN4, DDHD1, DDX6, DIABLO, FCHO2, LRP8, MAP3K12, MAPRE2, MAPRE3, MGST3, MS4A4E, MYNN, NEURL4, NRCAM, OXSR1, PCSK9, PIAS2, PLCD1, RFX3, RNF139, RPS6KA1, SAFB, SATB1, SATB2, SBDS, SLC7A1, SNX13, SPO11, TAF5, TET1, TJP1, TMOD2, TRIM58, TTYH2, USP18, VEZF1, WIZ, WWP1, YBX3, ZBTB34, ZCCHC8, ZNF148

Column: 12887_2016_586_MOESM1_ESM.xlsx-Sheet1-Unnamed_8
Genes (883): ABCA1, ABHD18, ABHD6, ABI1, ABRAXAS2, ACER2, ACER3, ACSS1, ADAM23, ADAMTS6, ADCY1, ADGRG2, ADGRL2, ADNP, ADRA2B, AEBP2, AFF1, AFF4, AGAP1, AGK, AGPAT4, AHCTF1, AHI1, AKAP11, AKAP12, ALDH1A2, ALG13, AMBRA1, ANKEF1, ANKHD1, ANKRD17, ANKRD33B, ANKRD34B, ANKRD37, ANO4, ANP32A, ANXA1, AP1S2, APAF1, ARF6, ARFIP1, ARNT2, ASAH2B, ASAP1, ASF1A, ASNS, ASXL3, ATAD1, ATG12, ATG2B, ATMIN, ATP11C, ATP6V1B2, ATP6V1E1, ATRN, ATXN3, ATXN7, ATXN7L3B, AUH, AUTS2, B3GALT2, B3GNT5, BAZ2B, BBX, BCL11A, BEX5, BICD2, BLCAP, BLTP3B, BMP2K, BNIP2, BNIP3L, BORA, BPNT2, BRAF, BRCC3, BRWD1, BTAF1, BTBD1, BTBD7, BTLA, C12orf76, C18orf54, C1orf146, C2orf69, C3orf52, C5orf63, C6orf62, C8orf58, CA2, CAB39, CACUL1, CALCRL, CAMSAP1, CAMTA1, CAPN6, CAPRIN1, CAPZA2, CARD8, CASK, CASP1, CASP7, CAV2, CBFA2T2, CBFA2T3, CBLB, CBLN1, CC2D2B, CCAR1, CCDC6, CCDC71L, CCDC73, CCK, CCL7, CCM2, CCNG1, CCNH, CCNT2, CCSAP, CDH1, CDH17, CDS2, CELF1, CELF2, CEMIP2, CEP44, CERT1, CFDP1, CFL2, CGGBP1, CHN1, CHRNA5, CHST1, CHST11, CHST7, CHSY3, CHUK, CIPC, CLCN3, CLDN12, CLOCK, CLVS2, CNN2, CNOT2, CNOT4, CNOT6L, CNR1, COG3, COL11A2, COL4A1, COL4A5, COX16, CPEB2, CPEB4, CPSF6, CPXM2, CRBN, CREBZF, CREG2, CRISPLD1, CRLF3, CSNK1G3, CTCF, CTCFL, CTNNBIP1, CTPS1, CTTNBP2NL, CUL3, DACH1, DAZ4, DCBLD2, DCDC2, DCUN1D1, DCUN1D5, DDX4, DDX47, DENND10, DENND1B, DEPDC1, DHX15, DIP2C, DLG2, DNAJC3, DNAJC6, DNM3, DOCK3, DOK6, DPY19L4, DSG1, DTWD2, DUSP5, DYRK1A, E2F6, EBF3, ECHDC1, EDNRB, EGR3, EIF3A, ELF2, ELF5, ELOVL2, ELOVL3, ELOVL6, ENC1, ENTPD5, EOMES, EPN2, ERBB4, ERBIN, ERC2, ERLIN2, ESRP1, ESRRG, ETNK1, ETV1, EXOC3L4, EYA1, F2R, FAM135B, FAM171B, FAM234B, FAS, FASTKD3, FAXDC2, FBN1, FBN2, FBXO32, FBXO33, FBXW7, FCHO2, FDXACB1, FFAR4, FHL5, FILIP1, FMNL2, FMR1, FNBP1L, FNIP1, FNIP2, FOSB, FOXP2, FREM1, FRMD5, FUT4, FUT9, FYB1, FZD3, G2E3, G3BP2, GABRA3, GABRG1, GAP43, GAS2L3, GBP3, GCNT1, GCNT2, GGNBP2, GHITM, GIMAP7, GJA1, GLCE, GLS, GNGT1, GNPDA1, GNRHR, GOLM1, GOLPH3L, GPATCH2, GPBP1, GPC6, GPM6B, GPR155, GPR18, GPR21, GPR22, GPRIN3, GPSM1, GRK2, GRK5, GRPEL2, GRSF1, GRTP1, GSK3B, GXYLT1, GYS2, HAPSTR1, HAS2, HDAC7, HDX, HELZ, HEXIM1, HHIP, HIC1, HIPK3, HMGB2, HMGN2, HMGXB4, HNF4G, HNRNPU, HOOK2, HOXA1, HOXB5, HOXD1, HS6ST2, HSD3B1, HSPA12A, HTR2C, HYCC2, IDH1, IFFO1, IFIT5, IGSF1, IGSF8, IKZF2, IL18, IL6R, IL6ST, INPP5A, INSYN2A, INTS6, INTU, IPMK, IPO5, IPO8, IPPK, IQCB1, IRF2, ISCA2, ISM1, ITGAL, ITGB6, ITGB8, JARID2, JAZF1, JCAD, KBTBD8, KCNIP4, KCNK3, KCNK5, KCNQ5, KCNT2, KCNV2, KDM4A, KDM6A, KLF3, KLF5, KLHL13, KLHL28, KMT5A, KPNA1, KPNA4, KPNA5, KSR1, LAMP1, LARP4B, LBR, LDHB, LGALS8, LGR4, LHFPL2, LHX4, LIN54, LIPI, LMBR1, LONRF3, LPAR1, LPGAT1, LPIN1, LPP, LRCH1, LRIG1, LRP5, LRRC31, LRRC4, LSAMP, LTV1, LYPLA1, M6PR, MAB21L2, MACC1, MAGOHB, MAK16, MAML1, MAML2, MAP3K1, MAP3K5, MAP3K8, MAP4, MAP4K4, MAP7, MAP7D2, MAPK1IP1L, MAPRE1, MARCKS, MARCKSL1, MAS1, MAT2A, MBLAC2, MCFD2, MCM3AP, MCM4, MED12, MED12L, MED4, MEF2C, MEIS1, MEIS2, MESP1, MET, MEX3C, MFAP5, MFHAS1, MIA2, MICU3, MIER1, MIGA1, MIS18A, MMGT1, MOGS, MOSPD2, MRC1, MRPL46, MRS2, MSI2, MSL2, MSMO1, MT2A, MTF1, MTHFS, MTSS1, MYCT1, MYH1, MYH2, MYL12B, MZF1, N4BP1, N4BP2, N4BP2L2, NAA15, NACC2, NAMPT, NAP1L1, NAP1L3, NAP1L5, NCOA1, NCOA2, NCOA6, NDC1, NDFIP2, NDUFA2, NEDD4L, NEFL, NEK6, NEK7, NFIA, NGLY1, NHS, NIN, NKAIN2, NLGN4X, NLK, NOL4, NPR3, NPY5R, NR2C1, NR6A1, NRGN, NRK, NRXN1, NTS, NUAK1, NUAK2, NUCKS1, NUFIP2, NUP43, NUS1, OCIAD1, ODF2, OLA1, OR12D3, OR51E1, ORMDL1, OSBPL8, OTUB1, OTULIN, PABPC5, PAK2, PAK3, PALS1, PAQR9, PAX9, PBRM1, PCDH17, PCDH18, PCDH19, PCDH7, PCMTD2, PCNP, PDE1A, PDE4B, PDE5A, PDE7A, PDIA6, PDK4, PDLIM5, PDPK1, PEX11A, PHF19, PHF21B, PIK3C2A, PIK3CB, PIKFYVE, PIP4K2B, PITPNA, PITPNC1, PJA2, PKDCC, PKIA, PKNOX1, PKP4, PLA2G4E, PLA2R1, PLAAT5, PLAU, PLCB4, PLEKHA2, PLXNC1, PNMA1, PNMA2, PNRC1, PNRC2, POM121C, PON2, POU2F1, POU4F2, PPARGC1A, PPAT, PPIF, PPM1K, PPP1CB, PPP1R12A, PPP1R13B, PPP2R5E, PPP4R3B, PPP4R4, PPP6C, PRDM1, PRELID2, PRKCSH, PRKX, PRLR, PRMT6, PROK2, PRP4K, PRR14L, PRRG1, PRSS35, PRTFDC1, PRTG, PTBP3, PTEN, PTGER4, PTK2B, PTP4A2, PTPN14, PTPRB, PUM2, PWWP2A, QSER1, R3HCC1, R3HDM1, RAB11FIP2, RAB39B, RAB8B, RAD23B, RAD51AP1, RADX, RAI14, RALYL, RAPGEF6, RBBP6, RBL2, RBM12B, RBM25, RBM47, RBM48, RBM6, RBPMS2, RCN1, RCOR1, REEP1, REPS2, RETREG3, RFX6, RGS13, RGS17, RGS8, RIC1, RIMKLA, RNF13, RNF152, RNF168, RNF19A, RNF24, RNF43, ROBO1, ROBO2, RORA, RPRD1A, RPRD2, RPS19BP1, RRAS2, RTF1, RTL5, RUFY2, RXFP1, RXRG, RYBP, RYR2, RYR3, S1PR5, SAFB2, SAMD8, SAMD9L, SATB1, SATB2, SBNO1, SCG5, SCN2A, SDHD, SEC14L1, SEC23A, SEC23IP, SEC24A, SEH1L, SEMA4B, SEMA6D, SENP6, SEPTIN7, SERINC1, SERINC5, SERTAD4, SESN2, SESN3, SFXN5, SGIP1, SGK1, SHANK2, SHB, SHROOM2, SIRPA, SIX4, SLC12A2, SLC16A6, SLC17A5, SLC18A2, SLC1A1, SLC1A3, SLC25A36, SLC25A4, SLC26A7, SLC35E2B, SLC38A1, SLC38A2, SLC4A1, SLC4A4, SLC6A14, SLC7A1, SLC7A2, SLC7A6OS, SLC9A7, SLCO3A1, SMAD5, SMARCC1, SMCR8, SMIM18, SMN1, SMN2, SMPX, SMS, SMURF2, SNX18, SNX27, SOCS6, SOWAHC, SOX6, SPATA22, SPECC1, SPHKAP, SPOCK1, SPOPL, SPRY2, SPSB4, SRPK2, SRSF1, SSBP2, SSH2, SSR3, ST13, ST18, ST6GALNAC3, ST8SIA1, ST8SIA4, STARD3NL, STAT5B, STEAP2, STK4, STRN, STT3B, STX12, STX17, STX3, STXBP6, SUCO, SWT1, SYNJ1, SYNRG, SYT4, TAB3, TADA1, TAF9B, TANGO2, TBC1D12, TBC1D15, TBC1D24, TBC1D9, TCF24, TCP11L1, TDRD6, TENM1, TENM4, TENT5A, TET3, TFAM, TFPI2, TGFBR2, TGFBR3, TGIF1, THAP12, THAP2, THOC2, THUMPD3, TIA1, TICAM2, TJP1, TLK1, TMED5, TMED7, TMEM135, TMEM167A, TMEM168, TMEM245, TMEM263, TMEM38B, TMOD1, TMOD2, TMPO, TNFAIP3, TNFAIP6, TNKS2, TNPO1, TNRC6A, TNRC6C, TOP1, TOP2B, TOX, TOX3, TRAK2, TRANK1, TRIB1, TRIL, TRIM14, TRIM38, TRIM63, TRPM7, TRPS1, TSC22D1, TSHZ3, TSNAX, TSPAN12, TSPYL4, TTC39B, TTC7B, TUSC2, TXK, TXLNG, TXNRD1, UBA5, UBA6, UBAP2, UBE2D1, UBE2D3, UBE2K, UBE2O, UBE2R2, UBL3, UBLCP1, UBN2, UPP2, UQCRFS1, USP45, USP46, USP53, VAPB, VCAN, VCPIP1, VGLL3, VKORC1L1, VSNL1, VTI1B, VWA2, WASF2, WBP2, WDR37, WHAMM, WNK1, WSCD1, XIAP, XIRP2, YES1, YIPF6, YOD1, YWHAG, ZBTB1, ZBTB18, ZBTB2, ZBTB26, ZBTB34, ZBTB43, ZBTB44, ZC3H13, ZCCHC2, ZDBF2, ZDHHC17, ZDHHC23, ZEB1, ZFHX3, ZFHX4, ZHX1, ZIC4, ZMYM2, ZNF117, ZNF136, ZNF138, ZNF17, ZNF189, ZNF195, ZNF235, ZNF24, ZNF253, ZNF254, ZNF257, ZNF28, ZNF287, ZNF292, ZNF3, ZNF395, ZNF423, ZNF461, ZNF468, ZNF469, ZNF493, ZNF559, ZNF575, ZNF579, ZNF626, ZNF652, ZNF654, ZNF655, ZNF667, ZNF676, ZNF697, ZNF716, ZNF721, ZNF728, ZNF732, ZNF765, ZNF793, ZNF839, ZNF91, ZNF99, ZNRF2, ZPLD1

Column: 12887_2016_586_MOESM1_ESM.xlsx-Sheet1-Unnamed_9
Genes (820): ABCA5, ABCB7, ABCC9, ABHD18, ABL2, ABLIM3, ADAMTS9, ADGRG2, ADGRL3, ADGRV1, ADH6, ADIPOQ, AFF2, AFF3, AFF4, AHDC1, AK9, AKAP11, ALDH6A1, ALK, AMOT, AMOTL1, ANGPT1, ANKRD26, ANKRD28, AP3M1, APPBP2, APPL1, ARFGEF2, ARHGAP12, ARHGAP5, ARHGEF2, ARHGEF7, ARID4A, ARID4B, ARIH1, ARK2N, ARL14EP, ARL17A, ARL5A, ARL6IP5, ARMCX5-GPRASP2, ARPP19, ARRDC3, ASB11, ASB7, ASS1, ATAD2, ATF1, ATF2, ATF7IP, ATG14, ATL2, ATP11C, ATP6V1A, ATP7A, ATRX, ATXN1, ATXN1L, ATXN3, AVPR1A, AZIN1, B4GALT1, BARD1, BAZ1B, BBX, BCKDHB, BCL2L15, BCORL1, BMF, BMI1, BMP3, BNC2, BRD3, BRS3, BRWD1, BRWD3, BTF3L4, BTRC, C11orf91, C16orf46, C18orf63, C2orf76, CAAP1, CACNA1E, CACNA2D1, CACNA2D2, CAMKK1, CAMKK2, CAND1, CANX, CARNMT1, CASK, CASP3, CBL, CC2D2B, CCDC15, CCDC34, CCDC71L, CCDC85A, CCND1, CCND2, CCNG2, CCNT2, CD1E, CDC42, CDCA7L, CDH12, CDH13, CDK17, CDK6, CEBPG, CELF1, CELF4, CEP76, CEP85L, CEP97, CFAP263, CFI, CHD6, CHD7, CHIC1, CHN2, CHORDC1, CHRM2, CHSY3, CIP2A, CLASP2, CLDN12, CLOCK, CMIP, CMTR2, CNOT6, CNOT6L, CNTN4, COG6, COIL, COL15A1, COL16A1, COL24A1, COL4A4, COMMD3-BMI1, CPA4, CPEB3, CPNE3, CPSF2, CREB1, CREBZF, CRIM1, CRIPT, CRYBG2, CSMD3, CTDSP2, CTNNB1, CTNND2, CTSB, CUL5, CUX2, CXADR, CXXC5, CYP4F22, CYP7B1, CYTIP, DACH1, DCAF8, DCC, DCP1A, DCP2, DDX3X, DESI2, DFFB, DGKB, DHX36, DLG2, DLX1, DNAJB11, DNAJB9, DPYSL2, DRAM2, DROSHA, DSG2, DYNC1LI2, DYNLT3, DYRK1A, DYRK2, E2F3, EBF1, EBF3, EDEM3, EFCAB14, EFHD1, EFR3A, EGLN3, EGR4, EI24, EIF1B, EIF5A2, ELAVL2, ELAVL4, ELF2, ELL, ELL2, ELOA, ELOVL2, ELOVL7, EMB, EML1, EML4, ENPP4, EPAS1, EPB41L2, EPM2A, EPPIN-WFDC6, EPPK1, ERCC4, ERLEC1, ERMP1, ESCO2, ESF1, ETF1, ETNK1, ETV1, ETV5, EXOC6, FABP2, FAM133B, FAM168A, FAM169A, FAM234B, FAM3B, FAXC, FBXL2, FBXL3, FBXL7, FBXO48, FBXO6, FBXO9, FBXW11, FCHSD2, FDXACB1, FGF13, FKBP14, FKBP6, FLT1, FNBP1, FNBP4, FNIP1, FOXF2, FOXJ2, FOXK2, FOXL2, FOXN2, FOXO3, FOXP1, FPGT, FRRS1L, FRS2, FSD1L, FUT9, FYTTD1, FZD7, GABPA, GABRA2, GALNT13, GALNT7, GARIN1A, GATA3, GATAD2A, GDA, GEMIN6, GFPT1, GHR, GLCE, GLO1, GLS, GMEB1, GML, GNA13, GNAI3, GNAQ, GNB4, GNPDA2, GNRHR, GOLIM4, GOLM2, GOLPH3, GPATCH11, GPATCH2L, GPBP1, GPD2, GPM6A, GPR137C, GPRASP2, GRIA3, GRINA, GRM3, GRPEL2, GSK3B, HAUS3, HAUS6, HBEGF, HCFC1, HDGFL3, HECA, HEG1, HERC5, HES7, HIGD1A, HIPK1, HIVEP1, HIVEP3, HLF, HMGB1, HMOX1, HNRNPLL, HNRNPU, HOMER1, HOXA9, HOXB8, HOXD1, HS2ST1, HTATIP2, IER5, IFFO2, IGF2BP3, IGSF1, ING2, INPP4A, IRF2BP2, IRF2BPL, IRF4, ITGAV, ITPRIP, JADE3, JAG1, JOSD1, KAT6A, KCND2, KCNMB2, KCTD12, KCTD21, KCTD8, KDM2A, KDM2B, KDM7A, KHDRBS1, KIAA1191, KIF3A, KLF1, KLF12, KLHDC2, KLHL14, KLHL24, KLHL4, KMT2A, KREMEN1, KRT37, LAMP2, LANCL1, LARP1B, LARP4, LCOR, LCP1, LGR4, LHX9, LIMA1, LIN28A, LIN7C, LIN9, LMO7, LNPEP, LOC728392, LRAT, LRP12, LRP1B, LRP6, LRRC58, LRRN1, LYSMD3, LZTFL1, MAGEB4, MAML2, MAN1A2, MAN2A1, MAP3K4, MAPK1IP1L, MAPKAPK3, MARCKS, MASP1, MAST4, MBLAC2, MBNL2, MDM4, MDN1, MED13, MED21, MEF2C, MEF2D, MEST, METTL15, MFAP3, MFAP3L, MFN2, MICU3, MID2, MIDEAS, MIER3, MLF1, MLLT3, MME, MMGT1, MMS22L, MOB3B, MOCS2, MORC1, MRPL19, MSL2, MSX2, MTDH, MTHFS, MTPN, MTTP, MUSK, MYEF2, N4BP2, N4BP2L2, NAA15, NAA16, NABP1, NAMPT, NAPB, NAV2, NBEA, NBPF1, NBPF11, NBPF12, NBPF14, NBPF15, NBPF19, NBPF26, NBPF3, NBPF8, NBPF9, NCAM2, NCKAP5L, NCOA6, NDUFA5, NDUFAF5, NDUFC2, NEDD9, NEUROD1, NFAT5, NFIB, NFIL3, NFIX, NHLRC2, NHS, NIN, NIPSNAP3A, NKX2-1, NLGN3, NOLC1, NPR3, NPY1R, NR2C2, NR2F2, NR4A2, NRCAM, NRG4, NSD2, NSRP1, NUDT11, NUDT4, NUFIP2, NUP153, NUTM1, OGFRL1, OLFM1, OLIG3, OPA1, OR11A1, OR7A5, P3H4, P4HA1, PABIR2, PAK3, PAN2, PARD6G, PARM1, PAX9, PBRM1, PBX2, PCDH11X, PCDH11Y, PCDH19, PCDH7, PCDH9, PCDHA1, PCDHA11, PCDHA12, PCDHA13, PCDHA2, PCDHA3, PCDHA4, PCDHA5, PCDHA6, PCDHA7, PCDHAC1, PCDHAC2, PCDHGC3, PDCD6IP, PDE1C, PDE3B, PDHA1, PDIK1L, PDLIM5, PDP2, PDPK1, PER3, PFDN4, PHACTR2, PHC3, PHF7, PHF8, PHLDB2, PHLPP1, PHYHIPL, PI4K2B, PIGK, PIK3CB, PIK3R1, PIP4P2, PITPNC1, PKNOX1, PLAA, PLCB4, PLCXD3, PLGLB1, PLGLB2, PLP1, PLXNC1, PMP2, PNN, PODXL, POLR1D, POLR3G, PPARGC1A, PPFIA1, PPIG, PPM1A, PPM1K, PPP1R12A, PPP1R9A, PPP4R4, PPP6C, PPP6R2, PRKAA1, PRKACB, PRKAR2A, PRKCB, PRKD3, PRKDC, PRPF39, PRR14L, PRRC1, PRTG, PSD3, PTGFR, PTGFRN, PTK7, PUS1, RAB18, RAB22A, RAB27B, RAB3GAP2, RAB41, RALGAPA2, RALGDS, RAP1GDS1, RASA1, RASGRF2, RASSF8, RBBP4, RBFOX2, RBM27, RBM44, RBM46, RBM5, RBMS3, RBMXL1, RELCH, REPS2, RFX7, RGS7, RHBDL3, RHOB, RHOBTB1, RICTOR, RIMBP2, RIMKLB, RIOK2, RNF149, RNF182, RNFT2, ROBO1, RPGRIP1L, RPL36A, RRAGD, RREB1, RTL5, RUNX2, RWDD2A, SACS, SAMD8, SARAF, SATB1, SAXO2, SBNO1, SCML2, SCN1A, SCN9A, SEMA4C, SEMA6A, SENP7, SEPSECS, SERF1B, SERPINE2, SESN3, SETD1B, SETD5, SFMBT2, SGMS2, SH2D1B, SHISA2, SIAH1, SIGLEC6, SIRPA, SKIDA1, SLC19A2, SLC24A2, SLC25A32, SLC25A36, SLC35E2B, SLC38A1, SLC39A6, SLC4A4, SLC4A5, SLC5A3, SLIT3, SLMAP, SMAD5, SMARCA1, SMARCAD1, SMCHD1, SMIM12, SMURF1, SNAP91, SOX4, SOX6, SP3, SP4, SPAST, SPATA13, SPATA6L, SPNS2, SPOCK1, SPOCK2, SPPL3, SPRING1, SPRTN, SPRY1, SPRYD7, SREK1, SRRM1, SRSF2, SRSF8, SSB, SSBP3, SSR1, ST6GAL2, STAMBP, STK26, STK39, STRBP, STX12, STX17, STX3, SUCO, SUMO2, SUMO3, SUPT16H, SYPL1, SYT4, TAF8, TANC2, TBC1D1, TBC1D32, TBL1XR1, TCEA1, TENT5A, TERF2IP, TET1, TET2, TFAP4, TGFBR1, THBS1, TIMP3, TLE4, TLK1, TLL1, TMCO1, TMEM132B, TMEM14A, TMEM179B, TMEM185B, TMEM192, TMEM225, TMEM245, TMEM263, TMEM268, TMSB4Y, TMTC2, TMX1, TMX4, TNPO1, TNRC6A, TOR3A, TP53INP1, TP63, TPGS2, TRA2A, TRAF4, TRAF6, TRAM2, TRAPPC1, TRIM6, TRIM66, TRIP12, TRMT11, TRPC5OS, TRUB1, TSHZ3, TSN, TSPAN5, TTC6, TULP4, TXLNA, TXLNB, U2AF2, U2SURP, UBE2E1, UBE2E2, UBE2W, UBE3A, UBN2, UBQLN4, UFM1, UFSP2, UGCG, UGGT1, UHMK1, UNC5C, UPF3A, USP13, USP15, USP3, USP37, USP8, USP9Y, UTRN, VGLL4, VMA21, VPS13A, VPS50, VSTM2A, VWA7, WAPL, WDFY3, WDR45B, WEE1, WWC2, XIAP, XPO6, XRN1, XTBD1, YAP1, YIPF5, YTHDC1, YTHDF3, ZBTB1, ZBTB2, ZBTB34, ZBTB6, ZC2HC1A, ZC3H11A, ZDHHC13, ZDHHC17, ZDHHC21, ZDHHC23, ZFHX3, ZFP1, ZFP82, ZFR, ZHX2, ZHX3, ZMYND8, ZNF14, ZNF236, ZNF275, ZNF292, ZNF384, ZNF462, ZNF649, ZNF682, ZNF69, ZNF74, ZNF783, ZNRF3, ZSCAN21, ZZZ3
